Source: Rummagene, which extracts columns of genes from supplementary tables. Genes are given as human symbols even where the study used another organism, and not in the table's order.

Genes (8): DPP3, GGPS1, GOT2, GTF2IRD2, LAYN, PCM1, PM20D1, RERE
Column: ijmsv22p1344s2.xlsx-PAH_Lung_GTEx_V8_PBC-exposure

Genes (15): B3GALNT1, CDKN1B, DPP3, GGPS1, GOT2, GTF2IRD2, HDHD3, MRPS33, MTFP1, NUCKS1, PCM1, PM20D1, RNFT1, RPL21, SLC12A9
Column: ijmsv22p1344s2.xlsx-PAH_CAGE_PBC-exposure

Genes (5): CDKN1B, GGPS1, HDHD3, LAYN, NTN4
Column: ijmsv22p1344s2.xlsx-PAH_decode_2021_PBC-exposure; ijmsv22p1344s2.xlsx-PBC_decode_2021-exposure

Genes (23): B3GALNT1, CDKN1B, DPP3, GGPS1, GORASP2, GOT2, GTF2IRD2, HDHD3, IL7, LAYN, MRPS33, MTFP1, NUCKS1, PCM1, PELI3, PM20D1, RERE, RIBC2, RNFT1, RPL21, SH2B3, SLC12A9, SLC41A1
Column: ijmsv22p1344s2.xlsx-PAH_eQTLGen_PBC-id_exposure; ijmsv22p1344s2.xlsx-PAH_eQTLGen_PBC-exposure

Genes (5): GORASP2, IL7, LAYN, PM20D1, SH2B3
Column: ijmsv22p1344s2.xlsx-PAH_UKB_PPP_OLINK_PBC-exposure

Genes (14): DPP3, GGPS1, GOT2, GTF2IRD2, HDHD3, MTFP1, NUCKS1, PCM1, PELI3, PM20D1, RIBC2, RNFT1, RPL21, SLC41A1
Column: ijmsv22p1344s2.xlsx-PAH_Whole_Blood_GTEx_V8_PBC-exposure

Genes (6): DPP3, GGPS1, GOT2, PCM1, PM20D1, RERE
Column: ijmsv22p1344s2.xlsx-PBC_Lung_GTEx_V8-exposure

Genes (8): B3GALNT1, DPP3, GOT2, MRPS33, PCM1, PM20D1, RPL21, SLC12A9
Column: ijmsv22p1344s2.xlsx-PBC_CAGE-exposure

Genes (20): B3GALNT1, CDKN1B, DPP3, GGPS1, GOT2, GTF2IRD2, HDHD3, IL7, MRPS33, MTFP1, NUCKS1, PCM1, PELI3, PM20D1, RERE, RIBC2, RPL21, SH2B3, SLC12A9, SLC41A1
Column: ijmsv22p1344s2.xlsx-PBC_eQTLGen-id_exposure; ijmsv22p1344s2.xlsx-PBC_eQTLGen-exposure

Genes (10): DPP3, GGPS1, HDHD3, NUCKS1, PCM1, PELI3, PM20D1, RIBC2, RPL21, SLC41A1
Column: ijmsv22p1344s2.xlsx-PBC_Whole_Blood_GTEx_V8-exposure

Genes (13): CDK2AP1, DCAF4, DPP3, IFNAR1, LBX2, NSA2, NUDT2, PGAP3, PM20D1, RPH3A, RPL8, SCFD1, STK4
Column: ijmsv22p1344s2.xlsx-PAH_Lung_GTEx_V8_T1DM-exposure; ijmsv22p1344s2.xlsx-T1DM_Lung_GTEx_V8-exposure

Genes (30): AZI2, BATF3, CASP10, CD8A, CDK2AP1, DCAF4, DPP3, HDGF, IFNAR1, IL15RA, IL7, ITGA4, LBX2, LYN, MAPK14, MTRFR, NLGN2, NSA2, NUDT2, PELI3, PGAP3, PM20D1, RPH3A, RPL8, RRM2B, SCFD1, STK4, TANK, UBE2Q2, ZNF32
Column: ijmsv22p1344s2.xlsx-PAH_eQTLGen_T1DM-id_exposure

Genes (9): CD8A, EPHA2, HDGF, IFNAR1, IL15RA, IL7, KNG1, NLGN2, RRM2B
Column: ijmsv22p1344s2.xlsx-PAH_Gudjonsson_A_Protei_T1DM-exposure; ijmsv22p1344s2.xlsx-T1DM_Gudjonsson_A_protei-exposure

Genes (18): BATF3, CDK2AP1, DCAF4, DPP3, IFNAR1, IL15RA, ITGA4, LBX2, MTRFR, NSA2, NUDT2, PELI3, PM20D1, RPH3A, RPL8, SCFD1, STK4, UBE2Q2
Column: ijmsv22p1344s2.xlsx-PAH_Whole_Blood_GTEx_V8_T1DM-exposure; ijmsv22p1344s2.xlsx-T1DM_Whole_Blood_GTEx_V8-exposure

Genes (29): AZI2, BATF3, CASP10, CD8A, CDK2AP1, DCAF4, DPP3, HDGF, IFNAR1, IL15RA, IL7, ITGA4, LBX2, MAPK14, MTRFR, NLGN2, NSA2, NUDT2, PELI3, PGAP3, PM20D1, RPH3A, RPL8, RRM2B, SCFD1, STK4, TANK, UBE2Q2, ZNF32
Column: ijmsv22p1344s2.xlsx-T1DM_eQTLGen-id_exposure

Genes (152): ABI2, ABLIM1, ACSL5, ADD3, ADRA2A, ADRB1, AFAP1L2, AGER, AGPAT1, ALKAL1, ALS2, ATF6B, ATP6V1H, B3GALT4, BAK1, BBIP1, BMPR2, BRD2, BTNL2, C2, C4A, C4B, CARF, CASP10, CASP7, CASP8, CATSPERT, CCDC186, CD28, CDK15, CFB, CFLAR, CLIC1, COL11A2, CTLA4, CUTA, CYP20A1, CYP21A2, DAXX, DCLRE1A, DDAH2, DUSP5, DXO, EGFL8, EHMT2, FAM117B, FKBPL, FLACC1, FZD7, GPAM, GRM4, HABP2, HLA-DMA, HLA-DMB, HLA-DOA, HLA-DOB, HLA-DPA1, HLA-DPB1, HLA-DQA1, HLA-DQA2, HLA-DQB1, HLA-DQB2, HLA-DRA, HLA-DRB1, HLA-DRB5, HMGA1, HSD17B8, HSPA1A, HSPA1B, HSPA1L, HYCC2, ICA1L, IP6K3, ITPR3, KIAA2012, KIFC1, LEMD2, LSM2, LYN, LYPLA1, MPIG6B, MPP4, MRPL15, MSH5, MXI1, NBEAL1, NDUFB3, NELFE, NEU1, NHLRC2, NOP58, NOTCH4, NRAP, NRP2, OPRK1, PARD3B, PBX2, PDCD4, PFDN6, PHF1, PLEKHS1, PPT2, PRRT1, PSMB8, PSMB9, RAPH1, RBM20, RGL2, RGS20, RING1, RNF5, RP1, RPS18, RXRB, SAPCD1, SHOC2, SKIC2, SLC39A7, SLC44A4, SMC3, SMNDC1, SOX17, STRADB, SUMO1, TAP1, TAP2, TAPBP, TCEA1, TCF7L2, TDRD1, TECTB, TGS1, TMEM237, TMEM68, TNXB, TRAK2, TSBP1, UQCC2, VARS1, VPS52, VTI1A, VWA2, VWA7, WDR12, WDR46, WHR1, XKR4, XPNPEP1, ZBTB12, ZBTB22, ZBTB9, ZDHHC6
Column: ijmsv22p1344s3.xlsx-PAH_Lung-ens_gene_id; ijmsv22p1344s3.xlsx-PAH_Whole_blood-ens_gene_id

Genes (152): ABI2, ABLIM1, ACSL5, ADD3, ADRA2A, ADRB1, AFAP1L2, AGER, AGPAT1, ALKAL1, ALS2, ATF6B, ATP6V1H, B3GALT4, BAK1, BBIP1, BMPR2, BRD2, BTNL2, C2, C4A, C4B, CARF, CASP10, CASP7, CASP8, CATSPERT, CCDC186, CD28, CDK15, CFB, CFLAR, CLIC1, COL11A2, CTLA4, CUTA, CYP20A1, CYP21A2, DAXX, DCLRE1A, DDAH2, DUSP5, DXO, EGFL8, EHMT2, FAM117B, FKBPL, FLACC1, FZD7, GPAM, GRM4, HABP2, HLA-DMA, HLA-DMB, HLA-DOA, HLA-DOB, HLA-DPA1, HLA-DPB1, HLA-DQA1, HLA-DQA2, HLA-DQB1, HLA-DQB2, HLA-DRA, HLA-DRB1, HLA-DRB5, HMGA1, HSD17B8, HSPA1A, HSPA1B, HSPA1L, HYCC2, ICA1L, IP6K3, ITPR3, KIFC1, LEMD2, LSM2, LYN, LYPLA1, MPIG6B, MPP4, MRPL15, MSH5, MXI1, NBEAL1, NDUFB3, NELFE, NEU1, NHLRC2, NOP58, NOTCH4, NPBWR1, NRAP, NRP2, OPRK1, PARD3B, PBX2, PDCD4, PFDN6, PHF1, PLEKHS1, PPT2, PRRT1, PSMB8, PSMB9, RAPH1, RBM20, RGL2, RGS20, RING1, RNF5, RP1, RPS18, RXRB, SAPCD1, SHOC2, SKIC2, SLC39A7, SLC44A4, SMC3, SMNDC1, SOX17, STRADB, SUMO1, TAP1, TAP2, TAPBP, TCEA1, TCF7L2, TDRD1, TECTB, TGS1, TMEM237, TMEM68, TNXB, TRAK2, TSBP1, UQCC2, VARS1, VPS52, VTI1A, VWA2, VWA7, WDR12, WDR46, WHR1, XKR4, XPNPEP1, ZBTB12, ZBTB22, ZBTB9, ZDHHC6
Column: ijmsv22p1344s3.xlsx-PAH_Lung-mol_name; ijmsv22p1344s3.xlsx-PAH_Whole_blood-mol_name

Genes (1953): ABCB5, ABCF1, ABCG4, ABHD1, ABHD16A, ABRACL, ABT1, ACACB, ACAD10, ACBD4, ACD, ACMSD, ACOT13, ACP4, ACP5, ACSM4, ACTN1, ADAD2, ADAM11, ADAM19, ADAM20, ADAM21, ADCY3, ADGRF3, ADPRH, ADSL, ADSS1, AGAP4, AGAP6, AGBL5, AGER, AGPAT1, AGXT2, AHCYL2, AHNAK2, AIF1, AIMP1, AKAP11, AKAP19, AKT1, AKT1S1, ALDH16A1, ALDH2, ALG11, ALG2, ALG9, ALKBH2, AMN, AMPD1, AMPH, ANAPC7, ANGPTL4, ANGPTL6, ANGPTL8, ANKAR, ANKK1, ANKRD13A, ANKRD28, ANKRD65, ANKRD9, ANKS1A, ANKS6, ANLN, ANO9, ANP32B, AOAH, AP1M2, AP2A1, AP2A2, AP5B1, APOBEC3A, APOBEC3B, APOBEC3C, APOBEC3D, APOBEC3F, APOBEC3G, APOBEC3H, APOM, AQP8, ARCN1, ARF5, ARFGEF3, ARG2, ARGFX, ARHGAP22, ARHGAP27, ARHGAP31, ARHGEF11, ARHGEF16, ARHGEF2, ARHGEF38, ARL11, ARL17A, ARL17B, ARL2, ARL5C, ARL8A, ARMC12, ARPC3, ASB16, ASCL5, ASH1L, ASNSD1, ASPDH, ASPG, ASPM, ASXL2, ATAD2B, ATAD3A, ATAD3B, ATAD3C, ATAT1, ATF4, ATF5, ATF6B, ATF7IP2, ATG2A, ATG4D, ATL3, ATN1, ATP1A1, ATP2A2, ATP2C2, ATP5MG, ATP5MJ, ATP6V0D1, ATP6V1D, ATP6V1F, ATP6V1G2, ATP7B, ATRAID, ATXN2, ATXN3, ATXN7L3, B3GALNT1, B3GALT4, B3GALT6, B3GNT9, B4GALNT4, B4GALT4, B4GAT1, BACE1, BAD, BAG5, BAG6, BAK1, BANF1, BATF2, BAX, BBS1, BCAN, BCAS2, BCAT2, BCL2L12, BCL9L, BCO2, BDH2, BEAN1, BET1L, BGLAP, BLTP3A, BNIP5, BRAP, BRD2, BRF1, BRIX1, BRMS1, BRPF3, BRSK2, BTBD6, BTBD7, BTD, BTG4, BTN1A1, BTN2A1, BTN2A2, BTN3A1, BTN3A2, BTN3A3, BTNL2, C10orf53, C10orf71, C11orf52, C11orf68, C11orf86, C12orf76, C13orf42, C14orf180, C16orf86, C16orf95, C19orf38, C19orf73, C19orf81, C19orf84, C1QL1, C1QTNF12, C1QTNF5, C1RL, C1S, C1orf141, C1orf159, C1orf174, C1orf53, C2, C2CD2L, C3orf80, C4A, C4B, C5orf52, C6orf136, C6orf15, C6orf47, C6orf62, CA11, CA7, CAB39L, CACNA1I, CACNA1S, CACNB1, CAD, CALM1, CALML6, CALU, CAMSAP2, CAPN1, CAPSL, CARD8, CARM1, CARMIL1, CARMIL2, CASC3, CASQ2, CATSPER1, CATSPERB, CATSPERZ, CAVIN2, CBFB, CBL, CBX1, CBX6, CBX7, CBY1, CCDC102B, CCDC136, CCDC159, CCDC180, CCDC27, CCDC28A, CCDC43, CCDC63, CCDC85B, CCDC88B, CCDC88C, CCHCR1, CCNL1, CCNL2, CCNT2, CCR7, CCS, CCT3, CD101, CD151, CD163, CD1A, CD1C, CD1D, CD1E, CD2, CD226, CD248, CD27, CD320, CD33, CD37, CD3D, CD3E, CD3G, CD4, CD58, CD5L, CD80, CD9, CDADC1, CDC14B, CDC27, CDC37, CDC42BPB, CDC42BPG, CDC42EP2, CDC6, CDCA3, CDCA4, CDCA5, CDCA7L, CDH1, CDH11, CDH16, CDH3, CDH5, CDHR5, CDK11A, CDK11B, CDK5RAP3, CDKN2D, CDSN, CENATAC, CEND1, CENPA, CENPE, CENPO, CENPT, CEP104, CEP164, CEP170B, CERS4, CES2, CES3, CES4A, CFAP68, CFAP74, CFAP91, CFB, CFH, CFHR1, CFHR3, CFL1, CGB2, CGB3, CGB7, CGB8, CGREF1, CHAT, CHD4, CHGA, CHID1, CHTF8, CIAO2B, CIB4, CIBAR2, CIITA, CIMIP2C, CINP, CISD2, CITED2, CKB, CKLF, CLBA1, CLDND2, CLEC11A, CLEC16A, CLIC1, CLINT1, CLMB, CLPS, CLPSL1, CLPSL2, CMTM1, CMTM2, CMTM3, CMTM4, CNIH2, COA8, COG6, COG8, COL11A2, COL15A1, COL3A1, COL5A2, COL5A3, COLQ, COPS7A, COPZ2, CORO2A, COTL1, COX16, COX17, COX4I1, COX8A, COX8C, CPLANE1, CPSF2, CPT1C, CPTP, CRABP2, CRACR2B, CRB1, CRHR1, CRIP2, CRISPLD2, CRYAB, CSDE1, CSF3, CSNK1E, CSNK2B, CSRP1, CST6, CTCF, CTRL, CTSD, CTSF, CTSV, CTSW, CTU1, CUTA, CUX2, CWC25, CXCR4, CXCR5, CXXC4, CYB5B, CYFIP2, CYP21A2, CYSLTR2, CYTH2, DAP3, DARS1, DAXX, DBF4B, DBP, DCAF5, DCAKD, DDAH2, DDR1, DDX17, DDX39B, DDX54, DDX59, DDX6, DEAF1, DEF6, DENND1B, DENND2C, DEPDC1, DEXI, DFFB, DGKH, DGLUCY, DHDH, DHRS12, DHX16, DIRAS3, DIXDC1, DKK2, DKKL1, DLAT, DLEU7, DMC1, DNAAF1, DNAH11, DNAI4, DNAJB7, DNAJC15, DNAJC21, DNAJC27, DNAJC4, DNAJC5G, DNAL4, DND1, DNM2, DNMT1, DNMT3A, DOCK6, DOK6, DPAGT1, DPEP2, DPEP3, DPF2, DPH3, DPP3, DPYSL5, DRAP1, DRC1, DRC10, DRC12, DRD2, DRD4, DRGX, DSCAML1, DTNB, DTX1, DUS2, DUSP8, DXO, DYNC1H1, DYNC1LI2, DYNLT5, E2F4, EAF1, EBF1, EBPL, ECSIT, ECT2L, EDC4, EEPD1, EFCAB11, EFCAB13, EFEMP2, EFR3B, EFTUD2, EGFL8, EHBP1L1, EHD1, EHMT2, EIF1AD, EIF2S1, EIF3CL, EIF3G, EIF5, ELF1, ELF3, ELMO1, ELMO3, ELOF1, EMC10, EMC8, EMG1, EMILIN1, EMP2, EMP3, ENKD1, ENOX1, ENTHD1, EPDR1, EPOR, EPS8L2, EPSTI1, ERBB2, ERCC6, ERCC6L2, ERH, ERP29, ESRP2, ESRRA, ETFB, ETV3, ETV3L, ETV7, EXD2, EXOC3L1, EXOC3L4, F13B, FAAP20, FAM124A, FAM170B, FAM171A2, FAM216A, FAM222A, FAM227A, FAM228A, FAM228B, FAM89B, FANCC, FANCE, FAU, FBLN5, FBXL12, FBXL20, FBXL8, FCGRT, FCRL1, FCRL2, FCRL3, FCRL5, FDX1, FDX2, FDXACB1, FERMT3, FGF21, FHOD1, FIBP, FKBP1B, FKBP2, FKBPL, FLNC, FLOT1, FLRT1, FMNL1, FNDC3A, FNDC9, FOSL1, FOXC2, FOXE1, FOXF1, FOXL1, FOXN4, FOXO1, FPR1, FPR2, FPR3, FRMD8, FRMPD2, FSCN3, FSTL1, FTL, FUT1, FUT2, FUZ, FXYD2, FXYD6, FZD2, G6PC3, GABBR1, GABBR2, GABRD, GADD45A, GAL3ST3, GALNT12, GALNT15, GALNT16, GAPDH, GAREM2, GARIN1A, GARIN1B, GARIN2, GARIN5A, GATD1, GCC1, GCKR, GDAP2, GDF3, GFAP, GFM1, GFOD2, GINS2, GIT2, GJC1, GLMP, GLS, GLTP, GMNN, GNB1, GNB3, GNG12, GNL1, GOLGA5, GON4L, GON7, GOSR2, GPANK1, GPATCH4, GPATCH8, GPHA2, GPHN, GPN3, GPNMB, GPR132, GPR137, GPR141, GPR156, GPR162, GPR25, GPR32, GPR37L1, GPR68, GRAP2, GRB7, GRIN2A, GRIN2D, GRM4, GRM8, GRN, GRWD1, GSDMA, GSDMB, GSE1, GSG1L, GSK3B, GSPT1, GSTCD, GTF2E1, GTF2H4, GTF3C1, GTF3C2, GTPBP1, GULP1, GYS1, H1-2, H1-3, H1-4, H1-5, H1-6, H2AC11, H2AC4, H2AC6, H2AC8, H2AX, H2BC1, H2BC11, H2BC12, H2BC15, H2BC4, H2BC5, H2BC7, H2BC8, H3C12, H3C4, H3C6, H4C11, H4C13, H4C2, H4C3, H4C4, H4C6, H4C8, HABP4, HACL1, HADHA, HADHB, HAPLN2, HAS1, HAS3, HAVCR1, HDAC5, HDGF, HEBP2, HECA, HECTD4, HERPUD2, HES5, HEXIM1, HEXIM2, HFE, HGD, HIBCH, HIGD1B, HILPDA, HINFP, HLA-A, HLA-B, HLA-C, HLA-DMA, HLA-DMB, HLA-DOA, HLA-DOB, HLA-DPA1, HLA-DPB1, HLA-DQA1, HLA-DQA2, HLA-DQB1, HLA-DQB2, HLA-DRA, HLA-DRB1, HLA-DRB5, HLA-E, HLA-F, HLA-G, HMBS, HMGA1, HMGN4, HNRNPM, HOATZ, HOXB2, HOXB3, HOXB4, HOXB6, HOXB7, HRAS, HRC, HROB, HS3ST4, HSD11B2, HSD17B14, HSD17B3, HSD17B8, HSDL1, HSF4, HSP90AA1, HSPA1A, HSPA1B, HSPA1L, HSPB2, HVCN1, HYCC1, ICAM1, ICAM3, ICAM5, IER3, IFFO1, IFI16, IFITM1, IFITM10, IFITM2, IFITM3, IFITM5, IFNGR1, IFT172, IFT46, IFT80, IFT81, IGFBP4, IGFN1, IGLON5, IGSF11, IGSF3, IKZF3, IL10RA, IL12A, IL12RB2, IL18, IL20RA, IL21R, IL4I1, IL4R, IL6, IL7R, ILF3, ILRUN, IMPDH1, INAVA, INF2, ING4, INPP1, INSRR, INTS11, INTS12, INTS6, IP6K3, IPO9, IQCB1, IQGAP3, IRF3, IRF5, IRF7, IRF8, ISG20L2, ITGA2B, ITGB3, ITGB8, ITK, ITM2B, ITPK1, ITPR3, ITSN2, IZUMO1, JAG2, JAML, JOSD1, JOSD2, JUP, KANK2, KANK3, KANSL1, KASH5, KAT5, KATNIP, KBTBD6, KBTBD7, KCNA7, KCNC3, KCNG4, KCNJ14, KCNJ4, KCNK13, KCNK3, KCNK4, KCNK7, KCNRG, KCTD10, KCTD19, KCTD20, KDELR1, KDELR3, KDM8, KEAP1, KHK, KIAA0513, KIF14, KIF18B, KIF21B, KIF26A, KIF3C, KIFC1, KIRREL1, KLC1, KLC2, KLHDC10, KLHL29, KLHL36, KLHL7, KLK1, KLK10, KLK11, KLK12, KLK14, KLK15, KLK2, KLK3, KLK4, KLK5, KLK6, KLK7, KLK8, KMT2A, KPNA3, KPNA4, KPNB1, KRI1, KRT10, KRT12, KRT17, KRT19, KRT20, KRT222, KRT23, KRT24, KRT25, KRT27, KRT31, KRT32, KRT34, KRT36, KRT39, KRT40, KRTAP1-1, KRTAP1-4, KRTAP1-5, KRTAP16-1, KRTAP3-2, KRTAP3-3, KRTAP4-16, KRTAP4-2, KRTAP4-6, KRTAP4-8, KRTAP5-1, KRTAP5-4, KRTAP5-5, KRTAP9-4, KRTAP9-6, KRTAP9-7, KRTCAP3, LAD1, LAG3, LAMTOR2, LASP1, LASP1NB, LAYN, LCAT, LCMT1, LCT, LDLR, LEKR1, LEMD2, LEP, LEPR, LGALS12, LGMN, LGR6, LHB, LHFPL5, LHFPL6, LHX9, LIG1, LIN7B, LITAF, LMBRD2, LMNA, LMNTD2, LMOD1, LOC400499, LPAR5, LRFN4, LRRC18, LRRC36, LRRC37A, LRRC37A2, LRRC3C, LRRC4, LRRC46, LRRC47, LRRC4B, LRRC56, LRRC58, LRRC71, LSM11, LSM2, LST1, LTA, LTB, LTBP3, LTBR, LXN, LY6G5B, LY6G5C, LY6G6C, LY6G6F, MAB21L3, MACC1, MACROD1, MAFF, MAJIN, MALSU1, MAMSTR, MAN1A2, MANBA, MAP3K11, MAP3K5, MAP3K9, MAP4K2, MAP7, MAPK13, MAPK14, MAPK8, MAPKAPK5, MAPRE3, MAPT, MARCHF2, MARK2, MARK3, MAS1L, MATCAP1, MATCAP2, MCAM, MCHR1, MCM6, MDC1, MEAK7, MED1, MED24, MED25, MED4, MED6, MED7, MEF2D, MEGF6, MEIOC, MEN1, METTL25B, METTL2B, METTL6, MEX3A, MFSD1, MFSD2B, MFSD6, MGAT3, MGAT5, MIB2, MICA, MICB, MIEF1, MIEN1, MIER1, MLF1, MLLT6, MLN, MMAB, MMEL1, MNDA, MOB2, MOG, MOK, MORN1, MPIG6B, MPV17, MPZL2, MPZL3, MRPL10, MRPL11, MRPL20, MRPL23, MRPL24, MRPL4, MRPL49, MRPL51, MRPS18B, MRPS31, MRTFA, MSH5, MSL1, MSTN, MSTO1, MTA1, MTHFSD, MTRF1, MUC16, MUC2, MUC21, MUC22, MUC6, MUCL3, MUS81, MVK, MXRA8, MYBPC2, MYH14, MYL2, MYL4, MYO1B, MYO1F, MYO1H, NAA16, NAA25, NAA40, NAALADL1, NAB1, NABP1, NADK, NADK2, NAE1, NAGS, NANS, NAPSA, NAV1, NAXE, NCAM1, NCAPD2, NCBP1, NCOA1, NCR3, NDUFA7, NDUFB1, NDUFB4, NECTIN1, NEK7, NELFE, NEMP2, NES, NEU1, NEUROD2, NFAT5, NFATC3, NFE2L1, NFKB1, NFKBIL1, NGF, NGLY1, NHERF4, NHLH2, NHSL1, NIP7, NIPAL4, NKAPD1, NKAPL, NKG7, NKIRAS1, NLRP6, NLRX1, NMD3, NME8, NMT1, NOB1, NOL3, NOP2, NOSIP, NOTCH4, NPAS4, NPEPPS, NPIPB6, NPNT, NPTXR, NQO1, NR1D1, NR1D2, NR1H2, NR1I2, NR5A2, NRAS, NRBP1, NRDE2, NRF1, NRM, NRN1L, NRXN2, NSF, NSMCE1, NTF3, NTF4, NTN5, NTRK1, NUBP1, NUCB1, NUDT14, NUDT15, NUDT22, NUDT3, NUP155, NUP42, NUP62, NUTF2, NUTM2G, OAF, OAS1, OAS2, OAS3, ODAD1, ODAD3, OGDHL, OLFM2, OLIG3, OPN1SW, OR14J1, OR2B8, OR2H2, OR2I1, OR2J2, OR2J3, OR2W1, OR6K3, OR6N1, OR7D2, OR7D4, ORMDL1, ORMDL3, OSBPL7, OSGEPL1, OST4, OTOF, OTUB1, OVOL1, OXNAD1, OXSM, P2RY11, PACS1, PACS2, PACSIN1, PAFAH1B2, PALS1, PANK4, PAQR6, PARD6A, PARG, PBX2, PC, PCGF2, PCNX1, PCNX3, PCSK7, PDE4A, PDE4B, PDF, PDGFB, PDP2, PEAR1, PELI3, PERP, PEX10, PEX5, PEX7, PFDN6, PFN4, PGAP3, PGBD1, PGGHG, PHAF1, PHB2, PHETA1, PHF1, PHF11, PHLDA3, PHLDB1, PHRF1, PIANP, PICK1, PIDD1, PIGH, PIH1D1, PIH1D2, PIN1, PIP4K2B, PKP1, PKP3, PLA1A, PLA2G15, PLA2G4C, PLA2G6, PLAAT2, PLAAT3, PLAAT5, PLBD2, PLCB3, PLCD3, PLCH2, PLCL2, PLD4, PLEK2, PLEKHA4, PLEKHD1, PLEKHG4, PLEKHH1, PLEKHM1, PLXDC1, PMF1, PMS1, PNKP, PNMT, PNPLA1, PNPLA2, PNPO, POGLUT1, POLA2, POLD1, POLQ, POLR1F, POLR1H, POLR2F, POLR2L, POMC, POPDC2, POU2AF1, POU2AF2, POU2AF3, POU2F3, POU5F1, PPA2, PPAN, PPARD, PPFIA3, PPM1G, PPM1L, PPP1CC, PPP1R11, PPP1R12B, PPP1R13B, PPP1R14B, PPP1R15A, PPP1R18, PPP1R1B, PPP2R1B, PPP2R5B, PPP2R5C, PPP3CA, PPP4R3A, PPT2, PPTC7, PRAM1, PRCC, PRDM16, PRDX5, PREB, PRKCSH, PRKCZ, PRLR, PRM1, PRM2, PRMT1, PRMT7, PRR12, PRR15L, PRR3, PRRC2A, PRRG2, PRRT1, PRRT4, PRSS16, PRXL2B, PRXL2C, PSKH1, PSMB10, PSMB3, PSMB8, PSMB9, PSMC1, PSMD13, PSMD3, PSORS1C1, PSORS1C2, PTCH1, PTDSS2, PTGFRN, PTOV1, PTPN7, PTPRC, PTRHD1, PTS, PTX3, PWWP2A, PXT1, PYGM, QTRT1, RAB10, RAB11B, RAB1B, RAB25, RAB3D, RAB3GAP1, RABL3, RAD1, RAD51B, RAD9B, RAI14, RANBP10, RANBP3L, RAPGEF5, RAPGEFL1, RARA, RARB, RARRES1, RASAL1, RASGRP2, RASIP1, RASSF7, RAVER1, RB1, RBM14, RBM28, RBM4, RBM4B, RBP5, RCBTB1, RCBTB2, RCE1, RCN3, RCOR1, RCOR2, RD3L, RDH11, RDH12, RDH8, RELA, REPS1, RER1, RFTN1, RGCC, RGL2, RGL3, RHBG, RHOD, RIC8A, RIN1, RIN3, RING1, RIPOR1, RIPOR2, RIT1, RITA1, RMI2, RNASEH2B, RNASEH2C, RNF145, RNF214, RNF26, RNF39, RNF5, RNH1, RNPEP, RPE65, RPH3A, RPL10A, RPL13A, RPL15, RPL18, RPL19, RPL23, RPL3, RPLP2, RPP21, RPRML, RPS10, RPS11, RPS18, RPS19BP1, RPS25, RPS28, RPS6KA4, RPS6KA5, RRAD, RRAS, RSL1D1, RSRC1, RTN3, RTTN, RUNDC3A, RUVBL2, RXFP4, RXRB, S1PR2, S1PR5, SAC3D1, SACK1E, SACK1F, SAPCD1, SART1, SATB1, SAXO3, SBK1, SCAF1, SCAND3, SCGB1C1, SCGN, SCHIP1, SCN2B, SCN4B, SCNN1D, SCRN2, SCT, SCUBE3, SCYL1, SDHD, SDSL, SEC61B, SELENOI, SEMA4A, SEPTIN7, SERBP1, SERPINE3, SETDB2, SF1, SF3B2, SF3B6, SFRP4, SFTA2, SGCD, SGIP1, SGSM3, SH2B3, SH2D2A, SH3BP5, SHANK1, SHFL, SHISA4, SHOX2, SIDT2, SIGIRR, SIGLEC10, SIGLEC11, SIGLEC12, SIGLEC14, SIGLEC7, SIGLEC8, SIGLEC9, SIK2, SIKE1, SIPA1, SIPA1L1, SIRT3, SIVA1, SKAP1, SKI, SKIC2, SKP2, SLC10A1, SLC12A4, SLC16A8, SLC17A1, SLC17A2, SLC17A3, SLC17A4, SLC17A7, SLC18A3, SLC1A3, SLC22A10, SLC22A11, SLC22A15, SLC22A25, SLC22A9, SLC24A4, SLC25A15, SLC25A17, SLC25A22, SLC25A39, SLC25A44, SLC25A45, SLC26A8, SLC29A2, SLC30A3, SLC35D1, SLC35D2, SLC35D3, SLC35E2B, SLC35F6, SLC37A4, SLC39A7, SLC39A8, SLC39A9, SLC40A1, SLC44A2, SLC44A4, SLC4A1, SLC5A6, SLC6A16, SLC7A6, SLC7A6OS, SLC8A3, SLC8B1, SLC9A5, SLC9B1, SLC9B2, SMARCA4, SMARCE1, SMC4, SMG5, SMIM29, SMIM47, SMKR1, SMO, SMOC1, SMPD3, SND1, SNN, SNRNP70, SNRPC, SNTB2, SNX11, SNX15, SNX17, SNX29, SNX32, SOCS1, SOCS6, SOX30, SP2, SP4, SP6, SPACA4, SPAG17, SPATA31H1, SPATA32, SPC24, SPDEF, SPDYC, SPEF2, SPHK2, SPIB, SPINDOC, SPPL2C, SPRYD7, SPSB2, SPTA1, SPTBN2, SPTSSB, SRPK1, SRSF5, SSR2, SSU72, ST13, STAC2, STARD3, STARD3NL, STAT1, STAT4, STEAP1B, STH, STIP1, STRIP2, STXBP5L, SUCLA2, SULT2B1, SUN2, SUSD6, SYNGR1, SYNGR4, SYNJ2BP, SYT3, SYT8, SYVN1, TAB1, TACR3, TAF11, TAF1C, TAGLN, TALDO1, TANGO6, TAP1, TAP2, TAPBP, TAPBPL, TAS1R3, TBC1D17, TBC1D2, TBC1D5, TBCK, TBKBP1, TBX15, TBX20, TBX21, TC2N, TCAP, TCF19, TCHP, TCP11, TCTN1, TDP1, TDRD7, TDRD9, TEAD2, TEAD3, TECPR2, TEDC1, TEKT5, TENT5C, TERB1, TERF2, TET2, TEX12, TEX55, TGFBR1, THAP11, THG1L, THRA, THRB, THSD7B, THY1, TIGD3, TIMD4, TIMM17A, TIMM23B, TIMM29, TIMM8B, TIMMDC1, TIPARP, TK2, TLCD5, TM7SF2, TMED1, TMED6, TMEFF2, TMEM101, TMEM116, TMEM143, TMEM151A, TMEM163, TMEM179, TMEM184B, TMEM196, TMEM205, TMEM208, TMEM214, TMEM229B, TMEM240, TMEM25, TMEM273, TMEM39A, TMEM52, TMEM79, TMEM80, TMEM9, TMOD1, TMPRSS13, TMPRSS4, TMUB2, TNF, TNFAIP2, TNFAIP3, TNFRSF14, TNFRSF17, TNFRSF18, TNFRSF4, TNFSF11, TNNI1, TNNT2, TNNT3, TNPO3, TNRC6B, TNXB, TOLLIP, TOMM22, TOMM7, TOP2A, TOP2B, TOP6BL, TP53I3, TP73, TPCN1, TPI1, TPPP3, TPRG1L, TRADD, TRAF3, TRAFD1, TRAPPC4, TREH, TRIM10, TRIM13, TRIM14, TRIM15, TRIM26, TRIM27, TRIM29, TRIM31, TRIM33, TRIM38, TRIM39, TRIM40, TRIM45, TRIM54, TRIM59, TRIP11, TRMO, TRMT112, TRMT61A, TRPM4, TRPT1, TRPV4, TSACC, TSBP1, TSHB, TSKS, TSNAXIP1, TSPAN16, TSPAN2, TSPAN33, TSPAN4, TSTD2, TTC1, TTC12, TTC23L, TTC24, TTC34, TTC36, TTC7B, TTC9, TTF2, TTLL10, TTLL6, TULP1, TULP2, TVP23A, TXLNB, TXNDC11, TYK2, UBE2D3, UBE2E1, UBE2E2, UBE2H, UBE2J2, UBE2T, UBE3B, UBE4A, UBLCP1, UBQLN4, UBR7, UBXN2A, UBXN4, UGT3A2, UNC79, UNG, UPK1B, UPK2, UQCC2, USP10, USP2, USP30, UTP4, VAMP1, VANGL1, VARS1, VARS2, VEGFB, VEPH1, VPS11, VPS29, VPS4A, VPS52, VRK3, VSIG10L, VSTM4, VTCN1, VTI1B, VWA1, VWA7, VWA8, VWF, WARS2, WASHC2A, WBP4, WDCP, WDFY2, WDFY4, WDR20, WDR3, WDR46, WDR70, WDR75, WFDC1, WHR1, WIPF2, WLS, WNT3, WNT9B, WRAP73, WWP2, XPA, XPNPEP3, XPO6, XRCC3, YIF1A, YIPF2, YY1AP1, ZBTB12, ZBTB22, ZBTB41, ZBTB9, ZC3H7A, ZDHHC1, ZDHHC24, ZDHHC7, ZFP36L1, ZFP57, ZFP90, ZFPL1, ZFYVE21, ZFYVE26, ZGLP1, ZKSCAN2, ZKSCAN3, ZKSCAN4, ZKSCAN8, ZNF114, ZNF121, ZNF136, ZNF165, ZNF175, ZNF177, ZNF184, ZNF20, ZNF266, ZNF281, ZNF311, ZNF317, ZNF322, ZNF350, ZNF367, ZNF384, ZNF391, ZNF414, ZNF426, ZNF439, ZNF440, ZNF441, ZNF473, ZNF491, ZNF510, ZNF513, ZNF558, ZNF559, ZNF560, ZNF561, ZNF562, ZNF577, ZNF613, ZNF615, ZNF625, ZNF627, ZNF649, ZNF653, ZNF69, ZNF700, ZNF76, ZNF763, ZNF782, ZNF800, ZNF839, ZNF844, ZNF846, ZNF878, ZNHIT2, ZPBP2, ZRANB3, ZSCAN12, ZSCAN16, ZSCAN23, ZSCAN31, ZSCAN9, ZSWIM9
Column: ijmsv22p1344s3.xlsx-PBC_Lung-ens_gene_id

Paper: PMC11898843 (part 1 of 7)
